Paper: PMC11051017
Gene lists read by software from the paper's tables and supplementary files (Rummagene). Names were converted to human gene symbols, whatever the organism studied; row order is not kept.

Column: jcm-13-02287.nxml-Table_2-Unnamed_0
Genes (7): VEGFA, IL6, CCL2, EGF, IL4, CRP, IL10
